Source: Rummagene, which extracts columns of genes from supplementary tables. Genes are given as human symbols even where the study used another organism, and not in the table's order.

Genes (11): ATP5PF, F10, F11, F12, F2, F3, F5, F7, F8, F9, MAMLD1
Column: v1.xml-Table_1-Unnamed_0

Paper: PMC12207895
